Paper: PMC7910497
Source: Rummagene, which extracts columns of genes from supplementary tables. Genes are given as human symbols even where the study used another organism, and not in the table's order.

Column: main.nxml--Gene
Caption: runt-related transcription factor 2 (RUNX2). The primer sequences of osteogenic genes are listed in **Table 1**  Primers used in this studyALPCOL1A1OCNOSXOPNRUNX2GAPDH
Genes (5): BGLAP COL1A1 GAPDH RUNX2 SPP1
